Gene lists read by software from the paper's tables and supplementary files (Rummagene). Names were converted to human gene symbols, whatever the organism studied; row order is not kept.

Genes (15): CCR10, CCR4, CCR6, CCR7, CD14, CD19, CD38, CD4, CD40LG, CD8A, IL2RB, IL2RG, IL6R, IL7R, NCAM1
Column: 41467_2025_66753_MOESM1_ESM.pdf-1-Antigen

Genes (6): CRP, IL15, IL2, IL4, IL6, IL7
Column: 41467_2025_66753_MOESM22_ESM.xlsx-Fig6a-Unnamed_0

Paper: PMC12748759
